Paper: PMC8939813
Source: Rummagene, which extracts columns of genes from supplementary tables. Genes are given as human symbols even where the study used another organism, and not in the table's order.

Column: pone.0265725.s007.xlsx-FigS2A-FIGURE_2S-_DATA_FROM_IN-HOUSE_BIOINFORMATICS_ANALYSES_OF_SCS_RNA_SEQ_FROM_2_PDAC_PATIENTS-_TOP_30_GENES
Caption: (XLSX)  Click here for additional data file
Genes (28): EIF5, ITFG1, PFDN5, HADHA, RAN, H2AZ1, HMGB2, SAP18, HSPA9, ATP5PB, U2SURP, GGNBP2, FUBP1, DNAJA1, RAB8A, ASAH1, KIF21B, BPTF, SCAF11, SRSF3, TRIM13, GLYR1, HM13, MARCKS, MAP3K2, FAM177B, SCAP, SSH2

Column: pone.0265725.s007.xlsx-FigS2A-Unnamed_6
Caption: (XLSX)  Click here for additional data file
Genes (27): SCAP, RAB8A, FUBP1, SRSF3, HADHA, HMGB2, ASAH1, SAP18, ITFG1, SOD2, HSPA9, HM13, GLYR1, FAM177B, SCAF11, TRIM13, U2SURP, DNAJA1, SSH2, RAN, PFDN5, ATP5PB, H2AZ1, MAP3K2, EIF5, BPTF, KIF21B

Column: pone.0265725.s007.xlsx-Fig_7-FIGURE_7-_RNA_COPY_NUMBER_IN_CTC_M-FB_FACS_ISOLATED_AFTER_PORTALBMC_CULTURE
Caption: (XLSX)  Click here for additional data file
Genes (5): CSF2RA, IL34, CXCR2, CSF1, CSF1R
